Source: Rummagene, which extracts columns of genes from supplementary tables. Genes are given as human symbols even where the study used another organism, and not in the table's order.

Genes (21): AVPR1A, CNTN6, BHLHE40, NDST4, EFNA5, CAPN1, USP47, ADRB2, SRD5A1, PRKAA2, ATP2B4, TRPC1, RELN, GHRH, POMC, ATP1B1, RCSD1, IMMP2L, ASIC2, LAMP1, SH3GL2
Column: pone.0151324.s005.docx-0-Genes_in_region
Caption: **S1 Table**  Genomic regions with suggestive evidence (no FDR corrected) for recent positive selection in brown Hanwoo based on the Rsb statistic.(DOCX)  Click here for additional data file

Paper: PMC4811422
